Paper: PMC11557793
Gene lists read by software from the paper's tables and supplementary files (Rummagene). Names were converted to human gene symbols, whatever the organism studied; row order is not kept.

Column: 43556_2024_224_MOESM1_ESM.pdf-11-Unnamed_0
Genes (5): TRIM24 TRIM28 TRIM33 TRIM66 XAF1
